Paper: PMC8586215
Source: Rummagene, which extracts columns of genes from supplementary tables. Genes are given as human symbols even where the study used another organism, and not in the table's order.

Column: Table2.CSV--Table_S2_Expression_of_the_overlapping_DEGs_in_GSE89632; Table1.CSV--Table_S1_Expression_of_the_overlapping_DEGs_in_GSE48452
Caption: Click here for additional data file
Genes (43): ACTG2 ADAMTS1 CDH19 CRISPLD2 CYP7A1 DPYSL3 FADS1 FADS2 FGF14 FMO1 GINS2 GRIA3 IGFBP2 IL6 MAMDC2 MAMDC4 MEP1B MYC NCAM2 NOL4 NRG1 OGN P4HA1 PCDH20 PDLIM3 PEG10 PHLDA1 RAPGEFL1 RASD1 SCN7A SEC14L3 SEC14L4 SLC38A1 SLC7A1 SLITRK3 SOCS2 SPON1 TGFB3 THBS1 TMEM45B TMEM63A TNIK VIL1
